Gene lists read by software from the paper's tables and supplementary files (Rummagene). Names were converted to human gene symbols, whatever the organism studied; row order is not kept.

Genes (23): DYNLRB2 ADAMTSL1 WNK4 FAM89A GAS6 HAAO SMOC1 HEY2 PISD HOXB9 PROX1 ITGA11 TNFSF9 B3GAT1 RECK FAM78A ADHFE1 ACADL HSD17B8 SND1 CDCA7 PSAT1 ARFGAP3
Column: v1.xml-Table_2-Gene_symbol

Genes (8): PDXK PER1 IRF7 LYN RUNX3 ETS1 HSD17B4 VIM
Column: v1.xml-Table_3-Gene_symbol

Paper: PMC3308629
